Paper: PMC9637093
Gene lists read by software from the paper's tables and supplementary files (Rummagene). Names were converted to human gene symbols, whatever the organism studied; row order is not kept.

Column: 41467_2022_34558_MOESM4_ESM.xlsx-Suppl_Fig_6f_MS_data-Gene_Name
Genes (424): CSTF2 EIF3C SDHA EMD CTU2 DSP HRNR H4C1 CSTF3 NPM1 RUVBL2 LUC7L2 IMPDH2 UBA1 ALDOA MCM6 ACTB FXR1 RPS13 MFAP1 RPL11 SSBP1 MYH9 EDF1 MCM7 TUBA1B CPSF7 KPNB1 RPL14 DBN1 FIP1L1 FKBP4 KRT84 HSPA4L YES1 RPL8 ARID3B RPL13 MCM4 UBAP2L GNAS YWHAG RACK1 CTNNA1 KARS1 PSMD3 KRT16 KRT36 CCT4 PDCD2L RPS3A PPIA PDAP1 HUWE1 RPS11 RPS14 DPM1 CAD YARS1 PRPF31 ENO1 AP1B1 ATP1A1 SON ATP5PB RPL6 MAP4 EEF1B2 FLNC CUX1 DNAJA1 IGF2BP1 RBM26 CPSF6 TXNDC5 DDX1 EEF2 YBX1 ATAD3A HSPA8 SUPT16H RPLP0 PRKCSH FASN PSMB6 DDX17 EIF4G1 SERF2 NACA TIMM50 RPS2 KRT17 SUB1 SART3 MT1X EIF3G RPS16 PPM1G MCM3 RPL13A PHB2 CNBP RPS20 RPL27A HINT1 SFXN1 SRP19 BCAP31 CCT7 KRT2 ACLY TNPO1 U2AF2 EEF1A1 DNAJC2 HNRNPA2B1 ATP5F1B SLC25A3 HSP90AB1 KPRP RPL30 PSMA6 KRT6C RPL36A NAP1L4 COL1A1 MYH13 HADHA POLDIP3 APEX1 SLC25A11 RPSA PFKFB3 DCD RPS6 GANAB PYCR1 CTU1 PRDX1 PPM1B ADRM1 FLNA RPL12 RPL7 KRT5 FUBP1 TPI1 LDHB RPL23 LRPAP1 ACTN1 NASP ACTN4 HMGB2 IPO5 KRT85 BCLAF1 C1QBP TXLNA NOLC1 KRT9 ROCK1 JUP WDR77 COPA SSRP1 HSP90AA1 LENG1 PAICS STMN1 GTF2F1 RPL31 RPL10A SRP14 TUFM SERBP1 EIF3I CFL1 EPB41L2 EEF1G RPL18 DDOST MARCKS HSPH1 ATP5PO SND1 SLC25A22 RBMX SIVA1 LYZ CCDC124 PCBP1 KRT10 ESYT1 HNRNPM CRIPT RPL28 HSPA4 HSD17B10 SLC16A1 COL1A2 RPS17 VARS1 H2BC9 SLAIN2 GSTP1 RPL35A TFRC KCTD5 LONP1 KPNA2 RPL19 RPS25 SFPQ MAP3K7 COPG1 ATP5F1A CCT6A DDB1 SEC31A AIFM1 SLC3A2 RPL7A PDIA6 SPINDOC RUVBL1 UBB MAT2A NUP153 MYL12A RPLP1 MYH1 SRRM2 PRKDC NUCKS1 SLC25A6 TCP1 THRAP3 HNRNPA1 RPS4X TPM1 DNAJA2 RPL29 NUDT21 CAP1 DNAJC7 MCM5 ARL6IP4 SNRNP70 DNAJB11 RSRC2 LGALS7 XRCC6 SSB SLC25A5 PKM TLN1 LMNB1 DDX3X HMGB1 DDX5 HNRNPR H2BC12 HADHB RPS3 PSMC3 CAMSAP3 KRT14 BAG3 FLOT1 KRT4 RPL5 VCP ANLN GTF2I SGTA HSPB1 RBM10 GTF2F2 TUBB4B NUFIP2 RPS18 KRT1 ATP5IF1 ANXA2 IQGAP1 PPIL4 LDHA RRBP1 TLE3 MAGED2 HNRNPK UBA52 CSDE1 CYCS CIRBP ARCN1 SNRNP27 CAND1 QPCTL RPS9 CSE1L PUF60 ACAP2 VIM NUCLEOLIN ZRANB2 MATR3 ERH RPL34 ARID3A RBM39 HSPA9 PHGDH LUC7L3 ZYX HNRNPH3 RPN1 RPL38 SF3A1 RPS8 ATXN2L RPL4 TAF15 LUC7L SLC1A5 PPP2R1A RPL22 DNAJB1 TAB2 PRRC2C AARS1 PSMD2 EIF4B TRIM28 USO1 CLNS1A FLNB PQBP1 LRPPRC YWHAQ SLC7A5 KIF5B HSPA5 DSG1 EEF1D COPS3 TUBB PSMD11 DRG1 NOMO1 PHF6 HSPD1 TAB1 DSG2 HNRNPC HSPA1A RBM3 RCC2 PSMA1 EIF5A PIN4 MCM2 FLOT2 ALDH5A1 EIF4A1 PRMT5 BOLA2 MARCKSL1 HIGD1A KRT13 YTHDF2 HTATSF1 PKP1 PPP1R12A RPL3 YWHAE PABPC1 CCT5 GLUD1 SNW1 MYH8 TMA7 EIF4A2 DDX42 CCT2 RPS19 SRRT ANKFY1 PARP1 KHDRBS1 PCNP RPS23 SRSF2 CCT8 SRSF3 FLG2 HSPA6 UQCRC2 RCHY1 HSP90B1 BSG CCT3 RPL9 RPS10 RPS5 TMPO NELFE HNRNPU LMNB2 GAPDH TCOF1 HNRNPH1 KRT77 KRTAP13-2 KRT3 KHSRP COPB2 KRT6B RPS7 HSPE1 RPL24 PRDX2 H2AX
